Paper: PMC11298088 (part 3 of 3)
Gene lists read by software from the paper's tables and supplementary files (Rummagene). Names were converted to human gene symbols, whatever the organism studied; row order is not kept.

Column: 12967_2024_5503_MOESM8_ESM.xlsx-Sheet1-Supplementary_Table_S5_T_cell_cytotoxicity_geneset
Genes (5): GZMB, IFNG, NKG7, GZMA, TNF

Column: 12967_2024_5503_MOESM9_ESM.pdf-0-Unnamed_1
Genes (6): TIGIT, CD38, CTLA4, KLRC1, PDCD1, VSIR

Column: 12967_2024_5503_MOESM10_ESM.xlsx-Sheet1-Supplementary_Table_S6_Macrophage_functional_genesets
Genes (16): HLA-DRB1, HLA-DRA, HLA-DOB, HLA-C, HLA-B, TAP2, HLA-DPA1, TAPBP, HLA-DPB1, HLA-A, HLA-DQA1, HLA-DOA, HLA-DRB5, CD36, CD74, TAP1

Column: 12967_2024_5503_MOESM10_ESM.xlsx-Sheet1-Unnamed_1
Genes (14): IL1B, CCL2, CCL5, CCL4, CXCL2, CCL3, SOCS3, TNF, CCL17, CXCL9, CCL8, CCL22, CCL7, CXCL10

Column: 12967_2024_5503_MOESM10_ESM.xlsx-Sheet1-Unnamed_2
Genes (25): NOTCH1, HEY1, EDN1, VEGFA, E2F3, JAG1, PTK2, ITGAV, TYMP, FGF18, FGFR1, TNFAIP6, CXCR4, CCND2, JAG2, SPP1, VCAN, STC1, CD44, VAV2, EZH2, PDGFA, MMP9, FYN, CCNE1

Column: 12967_2024_5503_MOESM10_ESM.xlsx-Sheet1-Unnamed_3
Genes (23): MSR1, CD163, IL18BP, GPNMB, F13A1, IL1RN, TGFB1, MRC1, IL10, CCL13, IL1R2, IL13, IL11, STAB1, CCL18, IL4, CCL22, SELENOP, CD163L1, TNFRSF1B, TNFRSF1A, CHI3L1, FOLR2
